Paper: PMC9096726
Source: Rummagene, which extracts columns of genes from supplementary tables. Genes are given as human symbols even where the study used another organism, and not in the table's order.

Column: DataSheet1.docx-2-Genes
Caption: Click here for additional data file
Genes (5): DNMT3B, GDF3, GAPDH, SOX2, POU5F1
